Paper: PMC4636315
Source: Rummagene, which extracts columns of genes from supplementary tables. Genes are given as human symbols even where the study used another organism, and not in the table's order.

Column: pone.0142058.s003.docx-0-UP-REGULATED_TRANSCRIPTS_1
Caption: transcripts 21 were upregulated and 25 were downregulated in OBWT + rhSOST PC3 co-cultures (**S2 Table**)  Low invasive Genes.Transcripts that are significantly changed in PC3 cells treated with rhSOST, but not significantly changed in PC3 cells co-cultured with Sost KO osteoblasts and DKK1.(DOCX)  Click here for additional data file
Genes (14): ATP5F1C, BCL6, CIRBP, COL8A1, IL33, MAP4K4, MCTP1, NRK, PHACTR3, RAB3B, RBM15, RPS24, SMAD4, ZNF182

Column: pone.0142058.s003.docx-1-DOWN-REGULATED_TRANSCRIPTS_1
Genes (50): ANKRD36B, CCDC13, CCDC186, CCDC88A, CDC27, CDCA2, CXCL5, DDX17, DHX9, EGR1, EHBP1, ESCO1, ESCO2, EVI5, FAM111B, FERMT2, FXR1, GBP1, HACD2, HECTD1, IGF2BP3, IWS1, KLF5, KLF6, LIMA1, LTN1, MAP4K5, MOB1A, NFKBIA, NRIP1, OSBPL8, PLEKHA2, PPFIBP1, RASSF8, RIF1, SAMHD1, SETD2, SLC39A6, SPIN1, STYX, TGFB2, THRAP3, TRIM4, UGCG, USP10, USP16, USP2, WAC, ZFR, ZNF641

Column: pone.0142058.s002.docx-0-UP-REGULATED_TRANSCRIPTS_1
Caption: and 30 downregulated genes in both OBSostKO and OBWT+ rhDKK1 co-cultured with PC3 cells (**S1 Table**)  Highly Invasive Genes.Transcripts that are significantly changed in both in Sost KO and DKK1 co-cultured PC3 cells, but are not significantly changed (they have a p-value greater than 0.05 or Fold change less than 2) in PC3 cells treated with rhSOST.(DOCX)  Click here for additional data file
Genes (108): ADGRG6, ANKRD10, AP1S2, ARGLU1, ARHGAP21, BBIP1, BCOR, BOLA2, C18orf54, CARMIL1, CBX5, CCDC32, CDC42SE2, CNN3, CPNE8, CRIM1, CSNK2A1, DCBLD2, DENND5B, DICER1, DLG5, EEF1E1, EIF3F, EP400, ETV5, FBXL20, FCF1, FEM1A, FGFR2, FOXA1, GNL3L, GOLIM4, HEATR3, HSP90B1, JAG1, KATNBL1, LMO7, LTBP1, MAGT1, MARCKS, MGA, MRPS15, MRPS5, MTPAP, MYH10, MYO10, MZT1, NAPEPLD, NIPAL3, NUCKS1, NUDT12, NUP43, NUP58, OTUD1, PALMD, PCBP2, PCLO, PDK3, PDP2, PDS5B, PGGT1B, PGK1, PKN2, PKP4, PLPP3, PNN, PPM1A, PRELID3B, PRPS2, PRRC2C, PSMB4, RAP2A, RASL11A, RASSF3, RBM25, RDH11, RHEB, RPL14, RPL38, RPS11, RWDD2B, SCD, SEL1L, SKI, SLFN13, SMC4, SRGAP2C, SSU72, STAG2, STEEP1, STRN3, SUN1, TFRC, TGIF2, TMEM106B, TMEM106C, TRMT13, TSLIG3A, UBE2H, UQCRC2, WNT5A, WSB2, ZNF420, ZNF566, ZNF652, ZNF667, ZNF678, ZYG11B

Column: pone.0142058.s002.docx-1-DOWN-REGULATED_TRANSCRIPTS_1
Genes (5): HIVEP1, MGAT4B, PPP1R15A, PRKAB1, RHOB
